Source: Rummagene, which extracts columns of genes from supplementary tables. Genes are given as human symbols even where the study used another organism, and not in the table's order.

Genes (13): ATP2B1, ATP2B2, ATP2B3, ATP2B4, SLC24A1, SLC24A2, SLC24A3, SLC24A4, SLC24A5, SLC8A1, SLC8A2, SLC8A3, SLC8B1
Column: fphys-08-00336.nxml--Gene_symbol; fphys-08-00336.nxml--Protein_name
Caption: notably mutations to SLC24A4 are associated with non-syndromic amelogenesis imperfecta (AI) (Parry et al., 20**1**)  Pathologies associated with genes ATP2B1-4, SLC8A1-3 and SLC24A1-6PMCA1PMCA2PMCA3PMCA4NCX1NCX2NCX3NCLXNCKX1NCKX2NCKX3NCKX4NCKX5NCKX6

Paper: PMC5440769
